Source: Rummagene, which extracts columns of genes from supplementary tables. Genes are given as human symbols even where the study used another organism, and not in the table's order.

Genes (1432): TMEM178A DDIT4 MT2A SGK1 FXYD5 CERCAM IFI30 RAMP1 ALDH2 CDC42BPA BCAN TNFRSF4 ADAM28 TMEM125 PLCL1 ACTB TMEM144 MELK FOSB SLC7A7 CXCR4 CENPH JAML HYAL2 ANP32E IFT25 PEX5L DNMT1 EDN3 ATCAY HJURP PCSK6 TUBB2B DNAJC9 SLC38A11 BEX3 XCL1 ICAM2 OSBPL1A H2AZ1 CDC6 ID4 CD93 RAB31 UBE2C HMGB2 ECSCR NUDT11 LPAR4 NCOR2 PSRC1 ATP10A RASGRP1 ITGA1 CFD HSPB1 TMIGD3 RIMKLB CDC25C DDX39A RGN DEK NDC80 ARHGEF39 S100B SLC5A11 TBC1D4 TYMS CHAF1A COL1A2 TMOD1 CCNB1 TPM2 GINS2 CMKLR1 ANGPT2 POLD3 CRIP1 DEPDC1B HMGN5 TMEM132B EGR3 HBEGF PTPRC ARHGAP21 NOTCH3 CCL3L1 CD3D NEK2 LMO2 SOX10 HLA-DPB1 CDC45 PTAFR MT1A VSIG4 DRC11 KCNJ8 SLC7A14 TK1 CD63 LDLR SOX21 NANS CNP UNG MAFB PRSS23 SEC11C SLBP MAP7 GJC2 SYNJ2 C5AR1 TYROBP NRCAM FOXM1 STAT1 ATP7B IL18 ENG CXCL1 TINAGL1 FXYD7 H4C3 BGN CHST2 ADORA3 CD83 PLPP3 CSF1R PRPH SPOCK3 MT1X ADGRF5 ATAD2 SRPX ENTPD1 CKAP2 TLR5 MBP CFH KDM6B CCDC34 HMGB3 PDIA2 AKAP1 FOXC1 LIPA ITGA6 IL32 ANXA1 RPS2 DHFR AMOTL1 NET1 CD14 CDKN1A CA2 C1orf54 RAN MGLL APLNR APLP1 ID2 CCNB2 LYZ PPP1R14A CYBB LIMCH1 PRKCH CAV2 HSPA1A S100A8 NTRK2 CA5A TSPAN14 TUBG1 STMN4 MYLK FILIP1L ZWINT EDN1 SDF2L1 SEMA4D NDRG2 GRB14 ADGRG1 NDRG1 HNMT OLIG1 NPTX2 S1PR1 CAVIN2 RNASE1 GBP2 ZFP36L2 FABP5 SLC38A3 TXNIP PSAT1 FBLN1 TBC1D12 AREG FCGR3A CENPM KIAA0040 MYC CPM PLPPR1 BLVRB BRCA1 RERG LILRB4 OCIAD2 NASP PLAAT4 SORBS1 KPNA2 RPGR CSRP1 SACK1D MLKL SCRG1 NRXN1 DNAJB12 MECOM EPN2 ARL4C NR2F2 HNRNPD APP COX6C BTNL9 ABCA2 EDIL3 GGT5 SCD GDF15 PHLDA3 ENO1 SELPLG PRDM11 GNB4 P2RY12 PDGFRB SEMA5A TM4SF18 GAP43 GPRIN3 GFAP TFPI PIM1 SCD5 HSPH1 PRDM1 KLF4 RHOC DHCR24 CKAP5 NOVA1 BNIP3 PMAIP1 YBX1 QKI MYO10 SLC7A11 CDC20 DIAPH3 LIMS2 NKX6-2 SQOR MXD3 JPT1 DHRS9 TPD52L1 PLP1 TNFRSF1B CKS1B SHANK3 HAVCR2 NECAB1 RGS10 TBX3 TACC3 MT-ATP6 LUZP2 IFNGR1 CDCA3 PTTG1 HBA2 APLN FAM107B MCM7 MT-CO2 KIF17 TMEM176B AXL FANCA RUVBL2 RAMP2 TXN CCL2 MKI67 HSPA6 MCM6 PDK4 ADAMTS1 ZWILCH VRK1 OTUD1 C1QA PACS2 COL5A2 ACTA2 PCOLCE MAP1A PEG10 CHADL SLC40A1 MOG CTNNAL1 TAGLN2 EMCN TLR4 PSMC3IP ITM2A FAM171A1 MFSD2A ARHGAP29 ADGRA2 NPY HAPLN2 THBD SPRY1 DERL3 PHLDA2 FRMD4B UCHL1 CEBPD HLA-DQA1 NTM COXFA4L2 KIF2C MAP3K8 HEPN1 PBK PLXDC2 LPAR6 DIRAS3 FKBP11 HLA-DPA1 TNFSF10 PLK1 PRDX1 TMEM88 LGI4 PDLIM4 FZD4 ILF2 PRR18 BOK CLSPN SLC6A8 TTYH2 GBP1 ECT2 COL1A1 IKZF1 CEBPB KCNK1 RBBP8 ID1 TMCC3 ADGRL2 SHROOM4 ADAP2 KLF6 LARP6 CCND1 TIMP1 HPSE CAMK2N1 NPC2 AURKB SLA LCP2 KNL1 ORC6 HOPX SPARC CYTL1 PRC1 PRDX2 CLEC2B ECM1 HHIP TSPO2 GNLY MYBL1 IQGAP3 SMOC1 BATF3 MIA POU2F2 GADD45G SRGN SULT1A1 PEG3 FTL HNRNPAB NPL SQLE CDK4 ATP1A1 MANF STC1 GBP5 SLC7A5 CCDC18 PCNA SLA2 TRAF4 MZB1 FANCI KLRB1 SLC6A9 CDK1 ABLIM1 NRP2 DKK3 PTTG1IP S100A4 SPON2 EFNA1 ANKRD18A PMP2 TCOF1 HRH1 SYPL1 DTYMK PARP14 KIF14 PAICS S1PR3 ESAM ITGAV ROBO4 RNASET2 H2AJ RFX4 RND3 RUNDC3B GIMAP4 IGF1 CST7 HAMP JUNB TREM1 APOD PLP2 FEZ1 IGFBP2 S100A6 BCAM RPL39L RGS1 NSD2 CLIC1 PCDH7 TUBA1C LHPP XBP1 PCLAF COXFA4L3 FOXS1 HMGA1 IGFBP5 DUSP1 PIP4K2A CKS2 CXCL16 LSP1 CEP55 SERPING1 QPCT DCTPP1 RAB40B SPINK8 S100A1 CENPF CCL3 APOE PCDH9 PPFIBP1 TUBB NUF2 GADD45A SLC11A1 YBX3 TIE1 CENPW ARC CD24 MAPK8IP1 ABCC9 HAGHL CCL4 MID1IP1 CDC25B PLA2G7 NKG7 WDR76 CTSW CRIP2 CD79A BCL2A1 MS4A4A SPDL1 PEA15 TNFRSF21 MLC1 LIFR RHOJ TMSB4X CREG1 CD53 RAD51AP1 WARS1 GJA1 KCNE4 USH1C NNAT PLAC9 TOP2A SPC25 ARHGDIB ATP1B1 LAMP2 PLAUR CDA TM4SF1 H1-2 GLRX2 PIF1 MS4A7 TNF FOLR2 KDR FLT1 MT-CO3 FPR1 TMEM150A ANLN TGM2 S100A16 AIF1 PTGDS STMN2 HLA-DMB LYPLA1 CCL14 PRELP ADAMTS4 DCLK1 GLDN DAB2 CLEC7A PMEPA1 FAM111B PLAT RRM2 ACAT2 GAS6 CORO1A INF2 LY6H PKM KANK3 TRIM47 ADAMTS5 ISYNA1 SLC12A2 TRIM2 DIXDC1 ADCY4 PLLP TTN STAT4 KCNMA1 KMT5A EMP1 CAVIN1 SORBS2 GAS2L1 IRF8 MTUS1 CD37 CA4 TIMP3 GJA4 UBE2T RHAG TDRP ARL6IP1 OLR1 LANCL1 LAMA4 JAG1 SLAIN1 NGFR UTRN MT1F MT-CO1 UBE2S RGS11 RPS21 LTC4S ATP1B2 SCARB2 LRP2 CKB SEMA3B ITM2C HSP90B1 H2AX C1QB MCM2 EHD2 LMNA ASPM HDGF EVI2B BST2 S100A11 ANGPTL4 PILRA PREX2 TNFRSF12A STMN1 DAAM2 RTKN2 USP53 COX4I2 FOS TNC MCM5 VWF SPP1 PDLIM2 USP1 CLDN5 EPB41L1 POLR3G PLCG2 CXCL10 SLC31A2 MYO1B IGFBP6 HSPG2 IGFBP7 AGT TMEM204 MSX1 LHFPL6 HMGN2 ZFAND2A KLRC1 COL4A1 G0S2 XCL2 ZNF331 CLU ERMN ACE RGMA H1-4 SFRP1 CSF2RA GRIA2 FCGRT SCG3 CKMT2 FOSL2 DNAJB1 ECRG4 SIRT2 DBF4 CCL4L2 NUSAP1 DCTN3 SLC16A3 SPOCK2 GAPDH GPX3 HHATL FCGR2A TSC22D4 EPAS1 GPRC5B LMNB1 SLC44A1 BATF PALMD PDGFB SMC2 PCSK1N SOX4 NUCB2 CCND2 CITED1 CENPA SRCIN1 CENPU CX3CL1 MMRN2 CENPK AGRN SLC39A8 TMPO UGT8 ABCG2 CDKN2C FXYD6 UHRF1 NCAM1 SGO1 PA2G4 CDCA5 MAD2L1 APBB1 SERPINA1 MT-ND2 GNG4 FABP7 PHGDH MSR1 HMGCS1 SOCS3 LY86 CNDP1 RBM47 NEIL3 RPA3 NFASC FAM181A MGP RHOB RNASE11 RERGL GNG3 JAG2 PSD3 CD7 C21orf58 ISG20 KLHL6 TPPP KNSTRN VWA1 SELENOP DDR1 NCAPD2 KCTD12 SLC2A1 TMEM63A CCL5 PON2 TSPAN7 GPR34 AQP4 MYCT1 PHF19 BID ASCL1 PTPRZ1 HMOX1 DEPDC1 PLEK FGF1 AMER2 PECAM1 MT1G GLRX OLIG2 CPVL DYNC1I1 EGR1 DSN1 TCEAL2 CST3 CD69 NRP1 SOX9 CBR3 BHLHE41 SLC39A10 CDH5 TSC22D1 SORT1 CLDN11 EPS8 FCGBP NFKBIA FDFT1 RAMP3 RPS4Y1 CADM2 FBP1 GALNT18 RILPL2 TNFSF13B HES6 FOLH1 NFKBID MAP1B BCAS1 CD68 KLHL32 RASSF4 PMP22 FHL1 PRRX1 LGALS9 MCM10 GPR17 COBLL1 H2AZ2 FGFR1 FKBP10 ALDOC STAG3 FAM107A RFC3 CARNS1 TIMP2 PDGFRA RGR SPI1 SLCO2B1 GMNN GJB1 CAPG LAYN TTYH1 HMMR GZMA ZFP36L1 ARFGEF3 IGSF6 KIF22 BACE1 GNG7 CX3CR1 GSTT2B RASD1 APOC1 PLXNA2 HRCT1 NR4A2 FGL2 FRZB REL CDH19 VIM HLA-DQB1 DUT PTPRG AURKA HSPA12B MYBL2 KLF2 SLC3A2 MFGE8 DUSP4 RGS12 GNG12 PFN1 RHOU YEATS4 FCER1G RFC4 LCP1 LAPTM5 MYADM RPS23 GPR183 HMGB1 ITGB1 APOLD1 MT3 PHLDA1 MDFI PIEZO2 TF ACVRL1 PPP1R15A TNFAIP3 IFI27 NUPR1 TNFRSF10D EPB41L2 TUBB2A TAGLN ODC1 CALCRL IL7R HIGD1B CD99 ANKS1B GPM6A FSTL1 CXCL11 NUDT1 ATF5 PRRG1 OLFML3 XAF1 C1QC KCNMB1 DPYSL5 GPR4 OMD CRYAB GIMAP1 MND1 DUSP6 LSM5 PTGDR2 MS4A6A CNN3 PHYHIPL MGST1 RSL1D1 IL13RA1 HSP90AA1 TPM1 ASF1B ELAVL3 PTMS MYL9 ANXA11 VCAN ZFP36 SERPINI1 GTSE1 UACA DNAJC6 MYO1F PDXK SERPINF1 CDT1 ABCA8 ASPA TROAP ABCB1 MATN3 IQGAP2 RDX ETS2 C12orf75 GABBR2 PRXL2A VAMP5 VAMP8 CALM3 TNFRSF18 PARPBP CNTNAP4 RNASE2 OIP5 SLCO4A1 ENPP2 TMSB10 FAIM2 LAIR1 CSTB CXCL12 PRR11 DPYSL3 APBB1IP NOTCH4 CYBA RAD21 SVIP MAPT ELOVL1 PPP2R2C CPE RGS2 RARRES2 KIFC1 EEPD1 HSPA1B CYFIP1 CD52 SOX18 HCLS1 BAALC TJP1 TTLL7 NKX2-2 SPARCL1 KIF20B TMEM273 FNTB CTSC MNDA NHERF2 TEX30 KCNMB4 IL1B DPYSL2 TOPBP1 INSR PFN2 RAB13 EMP2 DLL4 GPR171 GRHPR HLA-E CYP2E1 TPX2 TUBA1B ANP32B PADI2 SERPINE2 SAPCD2 SLC1A5 FBXO32 NMB TPI1 CALD1 HEY1 LDHA COL6A2 CD84 SLC1A3 CSRP2 PPP1R14B TEAD2 PLTP LUM GNAO1 LGALS3BP HYLS1 RCAN1 MAOA GBP4 IFITM3 ITGA2B RBP1 CYYR1 PYCARD CENPN ZNF488 PLD3 JUN SNORC GALNT15 CADPS COL18A1 SLC2A5 ARF4 HLA-DRB1 CDKN3 PTPRD TSPO RHNO1 ITPRIPL2 EPHA2 NCAPD3 SMC4 GPD1 ESCO2 RRM1 CD34 HES1 FN1 ELOVL7 RGS22 SERPINH1 CLEC4E SOX8 BUB3 COL3A1 EBI3 SLC38A5 H2AC20 PTN SERPINE1 AKR1C3 SLCO1A2 MVB12B FRMD4A PRX FEN1 PRSS3 IER2 MAN2A1 SNX22 LSM4 EFHD1 LPL DIPK2B PLD4 C1S B3GNT5 RGS21 NUDT12 RGS5 TPPP3 TMEM255B PLAAT3 HBA1 S100A12 KIF5B PODXL FGFR2 GSN GPNMB KLK6 TMEM97 BUB1 ITGAX FBXO5 GADD45B PTPRB CXCL8 KIF15 CDCA8 KIF4A CIP2A ADH5 BUB1B RAB11FIP1 FCGR1A GGH CCN2 CALM2 RGCC CHEK1 NEBL CD2 MAG BSG ADIRF SOCS2 LGALS1 RACGAP1 SYNM TNR POC1A ZNF536 PAQR8 NOSTRIN FADS2 PRIM1 CSTA CSF3R A2M LSAMP IFITM1 PRKG1 AIF1L LAT2 HELLS C1orf162 NINJ2 EDNRA SCIMP THY1 SOD2 CLMN CKAP2L NAMPT CDK18 C3 CD163 GNG11 UBALD2 EGFL7 BTG3 SAE1 MT1M GMFG S100A10 CGNL1 SH3GL3 VSIR AUTS2 NME1 FAM124A DTL SAMSN1 S100A9 IFITM2 MNS1 SLC48A1 CDCA7 SLC52A3 HLA-DMA SRARP MT-ND1 HCN2 BRI3BP LST1 BRCA2 PTMA GAS7 NLRP3 CDKN1C PGM2L1 TMEM109 SOX2 RASGEF1B TMEM176A SCIN RASGRP3 CNTN1 DUSP2 IER5 DUSP12 SLC7A1 MCM4 CTHRC1 TUBB4A SAT1 NKAIN2 NES MGST2 OPALIN GMDS DLC1 NCAPH AHCYL1 SGO2 DLGAP5 CNTN2 CCDC80 CNTNAP2 ATAD5 C3AR1 EDNRB SKA1 PIM3 ANK3 NUAK1 SERPINA5 ATP1A2 PLEKHH1 IGFBP3 LIX1 ACTN1 KIF20A SLC2A3 RBMS3 DOCK9 CCL8 LDB3 RETREG1 EZH2 NID1 AKAP12 TMEM119 ISG15 DYNC2I2 ITIH5 PRMT1 C10orf90 LY96 NEU4 ID3 CREB5 PLAAT1 NFIB NR4A1 SEC14L5 CTSB CCDC3 RANBP1 FIBIN DST ERG S100A13 VMO1 TREM2 CTSZ PDE5A FLI1 ANXA2 ARHGAP11A H2AC6 BTG2 TMEM107 TYMP CD300A MOBP CD9 PTPN14 CXCL2 DCN PLPP2 TUBB1 CDCA2 NCAPG ARPC1B LGALS3 TMEM151A AK5 DDIT3 HEPACAM BIRC5 COL6A1 CTSS CMSS1 RNASE6 VCAM1 EPHB1 FTH1 BRINP1 CMTM5 WWTR1 MT1E CLEC12A RNASE12 COX7A1 ARHGAP18 PSAP DEPP1 PTGER4 GLIS3 ITGA10 ADGRL4 SMIM3 EPB41L3 PRAF2 LPCAT2 MT-CYB H1-5 HCST HLA-DRA NCAPG2 DTNA IGFBP4 H1-3 CCL21 HEG1 WLS IFI6 FYB1 TUBB4B COL4A2 LSR TNFAIP6 TTK SHCBP1 SNX10 GNAI1 XRCC2 GRM3 SIGLEC8 SLC25A25 CAV1 CD4 FAM13C SLC24A2 TUBA1A IER3 CD44 ACSL1 ITGB2 PLXDC1 ABCA1 GPR37 SELENOM GIMAP7 PGF CENPE FAM43A MAL NMU PDLIM1 TBXAS1 RAPGEF5 ATF3 CD320 KIF23 GRAP PAPSS2 TUBB6 GAS2L3 ALDH1A1 MAF MCM3 IFIT2 RPS18 NUCKS1 FAM162B CFLAR USP11 PHLDB2 TNS1 NR4A3 CYB5D2 DUSP11 PDCD5 CLDND1 DNAJB11 CTSD IFI44L TMEM106C GPM6B CD74 GSTM3 KIF11 GLUL PTH1R RGS16 SLC30A1 MT-ND4 HSPA2 KIF18A APOC2 ALOX5AP LY6E LITAF ABI3 QDPR CCNA2 GPIHBP1
Column: pwac006_suppl_supplementary_table_s5.xlsx-Sheet1-Unnamed_0
Caption: with ECs and mural cells in the same cluster (Fig. S7B, S7D, and S7F; **Table S5**)  Click here for additional data file

Genes (1394): OSBPL1A CD37 ARPC1B CALCRL DTNA ADCY4 GADD45B TBXAS1 RASGEF1B SLC3A2 FYB1 TRIM47 CA2 TUBB6 RPA3 ITM2A TMEM178A ENPP2 SCRG1 HLA-DMB HNRNPAB CD2 SLC7A7 TINAGL1 TUBB4A CORO1A CDKN3 ARFGEF3 TMEM176A ATAD2 UBALD2 SERPINI1 AREG LAMP2 FABP7 TIE1 SPI1 LILRB4 TMEM119 HIGD1B PTMS ATP1B2 BCAM DHFR SQLE PHLDA1 NNAT UBE2T PDIA2 RHOU TMEM255B MKI67 MT-ATP6 TF S100A13 KNL1 ASPA LIFR GPR4 ATP7B SPON2 CCL2 ARL6IP1 PCNA CST7 RAMP3 CDCA2 KLHL6 TSPAN14 CYTL1 PHYHIPL NR2F2 G0S2 STC1 PRKCH LY6H CENPH MS4A7 MAP3K8 GPR183 IKZF1 FGL2 RGS10 RCAN1 OTUD1 RGS16 EGR3 WLS HSPG2 CAV2 KLHL32 KPNA2 KCNMA1 PDLIM1 ANXA2 LGALS3 SLC30A1 TPX2 MCM6 PFN1 NKG7 GNG3 S100A11 MLKL CD68 LMNA OMD APBB1IP ZFP36L1 FAM111B CSF3R ARF4 GAS2L1 FAM43A AMOTL1 MYADM HSPA2 SMOC1 PCSK1N HSP90AA1 CRYAB IGFBP6 FANCI KIAA0040 PRKG1 XRCC2 IGF1 CCL4L2 XCL1 KIF14 SLAIN1 CEP55 HAPLN2 RGS2 DPYSL2 KIF20A PTGER4 GNAO1 PLAC9 JPT1 CSRP2 BRINP1 CD320 FRZB CCL3L1 STAT1 NCAPD3 EFNA1 ATP1A1 HDGF UBE2S FDFT1 MSR1 CDK4 DDX39A SORBS1 YEATS4 SLC1A3 FOXM1 SFRP1 ADH5 ZNF488 EGFL7 CTSS SLC40A1 GLIS3 NUCKS1 JUN ARC FAM107B KIF18A IQGAP3 PCOLCE RTKN2 MT-CYB ARHGAP21 KIF2C TFPI CCDC3 CSTB CCND1 FAM162B VCAM1 HSPA1A TMPO GMNN FTL TMEM204 MAPK8IP1 AXL SPOCK3 CDT1 CXCL2 BSG GPX3 GAS2L3 KDM6B TNFRSF12A CD9 KLRC1 C3AR1 LCP2 CD79A SULT1A1 FTH1 TNFAIP6 PLD3 EGR1 PCDH7 SAPCD2 IFI27 PILRA DYNC1I1 AK5 NEU4 HBA2 CDCA7 SELENOP STMN2 TUBA1C MYC STAT4 PDLIM2 SLC48A1 HMGCS1 APLNR ASCL1 GMFG GMDS CKS1B HRCT1 HLA-DQA1 FOXC1 A2M SPOCK2 ANP32B SNX22 ERMN MAP7 GNAI1 TYROBP PDGFB COXFA4L2 HLA-DRA PRSS3 S100A8 CIP2A SYNM JAML GALNT15 ACTA2 KCNE4 ABCA1 PODXL HSPA1B PSMC3IP TMEM125 NINJ2 DUSP2 MFGE8 LAPTM5 MOBP CCL3 NRP1 SCIN TNFRSF4 TM4SF1 DIPK2B MT1G PCLAF EDNRB PRDM1 NEK2 TUBB4B TUBA1B SIRT2 GAS7 SOX10 LPAR4 GALNT18 CXCL1 CEBPD BATF IFI44L FADS2 PRPH SLCO1A2 FAM181A MYO10 SPINK8 CREG1 DPYSL3 COX6C APLP1 FSTL1 SPARCL1 UNG CMTM5 HSPA12B GNG11 RNASE6 SPRY1 CNTN1 CKMT2 UBE2C ADAMTS1 PTN HELLS RILPL2 CKAP2 TMSB10 HAMP GABBR2 PAPSS2 RPS2 BRCA2 SH3GL3 CARNS1 PLA2G7 TRAF4 AKAP12 LDLR COL18A1 CTSD GADD45A DBF4 TLR5 NCAPG SYNJ2 DLC1 IFIT2 MAP1B CLSPN RERGL CCDC80 ADGRF5 TNFAIP3 BRCA1 SERPINA5 H1-2 PRDX1 MLC1 DNAJC9 ESAM CNTNAP4 CLDND1 APBB1 KIF4A MNS1 GSTT2B SKA1 HES1 TSPO DAB2 GNG4 NR4A3 FOS CDK1 MAPT NES SLC5A11 PTPN14 CDC25B DCTPP1 CAVIN1 EDNRA RBP1 CD63 NUPR1 ITGB1 OLIG2 SEMA4D FHL1 SDF2L1 ALDH2 CD300A CPE RGR RGCC HCN2 ADGRL2 PDXK ALDH1A1 GJB1 EMCN MT-CO3 SORT1 TNFRSF18 CLEC2B OLFML3 GADD45G PKM ATP1A2 APOE ADORA3 FBLN1 COX4I2 SCD CDC20 CNTNAP2 HMGB3 NPTX2 GBP4 TMEM176B HLA-E QPCT FNTB MELK SCG3 CDK18 BOK EPHB1 KCNK1 TXN H2AJ ANKS1B IFITM1 MCM7 RPGR ATP1B1 KIFC1 H2AZ1 HCST PCSK6 SLC39A10 CD99 CDKN1A CCN2 NAMPT CKAP5 PIM3 NFASC CDA FOLH1 TMEM144 YBX1 PARP14 TDRP ORC6 SCARB2 NOTCH3 COX7A1 TEX30 LIX1 FBP1 CLEC4E HMGB1 TSC22D1 RND3 GNG7 RNASE1 DIAPH3 LGALS9 TMSB4X RPS18 DDR1 MYBL2 NEBL HYAL2 BRI3BP CCL5 KIF23 RBM47 THBD HNMT PAQR8 LPCAT2 KLF6 CD3D STMN4 MYBL1 NMB USH1C TNFRSF10D CNDP1 CALM3 LIMCH1 TMEM88 PTTG1IP PEG3 KIF15 RDX CENPA GBP5 PDCD5 LSR TUBG1 ANLN RFC3 RBMS3 MT-ND1 CTNNAL1 ABCA8 CDC42BPA PTAFR BATF3 TPPP TMOD1 PRSS23 CTSB CTSW APP KCNMB4 CDKN1C CNP TNFRSF1B MAF DCTN3 CFH LAMA4 PHLDA2 MAL EPHA2 ANK3 GZMA CENPN FIBIN H1-5 SLC38A3 SEC11C LSM5 S1PR1 AUTS2 HLA-DRB1 VSIG4 ID1 CYB5D2 SOCS3 NID1 ABCC9 GBP1 MOG CD74 ABCA2 SNX10 CGNL1 PDLIM4 SORBS2 LDHA HMGN2 CXCL12 CCL8 EDN1 CYYR1 ASF1B HHATL TUBB LGALS1 PRR18 ICAM2 RHOJ MAN2A1 NCAPG2 ARHGEF39 DKK3 ITGAX PLD4 MT3 RAMP1 FGF1 APOLD1 PADI2 BCAS1 MMRN2 ABCG2 RACGAP1 CDCA5 TOP2A CHAF1A VRK1 SHCBP1 ABI3 PARPBP ZFAND2A KLF4 SAE1 PLCL1 SLC39A8 PPP1R14B VIM RAB13 RGMA SLBP EPB41L3 FPR1 ENTPD1 S1PR3 MATN3 ANP32E APOC2 ITGA10 RFC4 CA4 FEZ1 S100A1 HMGN5 HJURP SLC2A1 H4C3 NUCB2 IL13RA1 PYCARD KIF22 PTTG1 PLAT SAMSN1 SRCIN1 LITAF MIA PEX5L CITED1 GRB14 HBEGF CD7 EHD2 VSIR TMEM106C C1orf54 PIM1 ADIRF MANF IGFBP4 FZD4 VAMP8 SLCO4A1 TMEM97 IER5 BHLHE41 APOD FAM13C PRXL2A PLPP3 CDCA8 HEPACAM BNIP3 HLA-DPA1 ELAVL3 JUNB LAYN IGFBP3 TXNIP FRMD4B ARHGAP29 AHCYL1 GRM3 TROAP MGST2 EMP2 PRELP NUF2 S100B S100A10 DUT CXCL8 HAGHL FCGR1A IFNGR1 FCGBP ZWILCH FCGR3A ID3 POLD3 NKX6-2 MXD3 HMMR SCD5 PPP1R14A TPPP3 RERG ID2 LIMS2 CENPE BGN SMIM3 CLIC1 HPSE ITGB2 LYZ BUB3 NR4A1 TYMP TMIGD3 FN1 HSPH1 ITGA1 TUBB2A SLC31A2 NOSTRIN ACTB IFITM3 LARP6 CLDN5 DLGAP5 MT1F PTMA PIF1 HLA-DMA ABCB1 BTG2 DYNC2I2 AURKB CDC45 EEPD1 FAM107A NRP2 PRRG1 NRCAM ADGRA2 SLC1A5 CENPF TMCC3 PEG10 CPM NANS CD53 TPI1 REL AURKA GNG12 ISG20 LHFPL6 CRIP2 APLN RARRES2 EPN2 CCNB2 GJA1 USP1 DSN1 RAPGEF5 TNFSF10 LAIR1 ILF2 HAVCR2 PTGDS MECOM AIF1L PLAAT3 CSTA NFKBIA TBX3 DHCR24 B3GNT5 HHIP HCLS1 ECT2 PLXDC1 SEMA5A EZH2 C1QA RANBP1 CLMN PSAT1 CNTN2 CCNA2 SCIMP PBK KCNMB1 ADAP2 CPVL XCL2 GPRIN3 PA2G4 FCGR2A CENPW TSPAN7 DUSP4 COL5A2 RASGRP1 IGFBP2 ISG15 CDH5 CALM2 GGT5 ARHGAP11A PAICS EPB41L2 MTUS1 CFD UACA ZNF536 NTM S100A6 SPARC NKX2-2 C12orf75 DUSP6 LHPP IRF8 ADGRL4 FXYD6 SERPINF1 DUSP1 PMP22 LST1 VMO1 SLC7A11 JAG1 PLEK WWTR1 SLC7A1 HSP90B1 ELOVL1 MYO1B ABLIM1 DDIT4 EMP1 PDK4 PDGFRB TMEM273 MT2A EDN3 CXCL11 CLDN11 LDB3 PPP2R2C NEIL3 CD52 C5AR1 FLT1 IER2 RAD51AP1 BUB1B CAVIN2 IFI30 SOD2 SGO1 TIMP1 ADGRG1 VCAN S100A9 NUAK1 C1S TYMS PRC1 TOPBP1 OIP5 PLEKHH1 H1-4 ASPM ZFP36L2 PRRX1 FANCA KCNJ8 KMT5A ACSL1 GLRX RAD21 BTNL9 FLI1 SQOR C1orf162 PTPRB H2AC20 NPL GPM6B MYCT1 SOX8 CMSS1 MCM4 CREB5 APOC1 SLC2A3 LGALS3BP VWA1 DST HLA-DPB1 CLU DNAJC6 RRM1 UTRN FCGRT CTSZ CKS2 CD93 DIRAS3 H2AZ2 SLC11A1 JAG2 TAGLN2 SLC6A8 SERPING1 PRR11 SRARP INF2 EFHD1 LRP2 NMU NDC80 PRX DERL3 GTSE1 ALOX5AP KANK3 HBA1 GJC2 H2AC6 ANGPT2 BST2 MAFB C1QB TMEM109 CTSC MFSD2A SLC7A14 SPP1 HMGB2 ITPRIPL2 RAMP2 LMO2 IGSF6 TUBA1A NTRK2 IGFBP7 DCLK1 DEPP1 PALMD DAAM2 NET1 RHOB SERPINE2 SOX18 HEPN1 FOSL2 MAP1A INSR ACTN1 GFAP MT1A LMNB1 CSRP1 GRIA2 CNN3 IFITM2 ADAM28 LUM SLCO2B1 DNAJB1 LANCL1 ECRG4 BLVRB CD4 MND1 LSM4 CHEK1 UHRF1 BAALC RAB11FIP1 CSF1R ANKRD18A PMP2 CLEC7A TEAD2 CXCL16 GRAP PGF SOCS2 WDR76 QDPR LUZP2 VWF DPYSL5 H2AX VAMP5 IQGAP2 OLIG1 DCN LAT2 RIMKLB SOX4 HMGA1 DIXDC1 TIMP2 MCM3 MAOA CALD1 IL18 ACAT2 FGFR2 NPY LGI4 HRH1 TNFSF13B LTC4S NLRP3 NRXN1 SERPINA1 MID1IP1 PDGFRA CD84 RASGRP3 GPIHBP1 PTPRD COL1A1 WARS1 NCAPD2 GNB4 S100A16 SGK1 SLC38A5 ANXA1 CD69 CAPG CXCL10 EPAS1 PSRC1 C3 RNASET2 EVI2B GPR37 MCM2 ZFP36 SRGN ATP10A MT1X PHF19 GPNMB FOXS1 FXYD5 PRMT1 HYLS1 CSF2RA ATF3 OLR1 CKB PLK1 CADM2 TTYH2 TNFRSF21 PLPPR1 LY6E TGM2 LSAMP SHROOM4 CX3CL1 PTGDR2 TMEM107 CXCR4 ECM1 MNDA RNASE2 GAPDH DHRS9 ENO1 TMEM132B FRMD4A MYO1F RBBP8 AMER2 CDC25C GPR17 HEY1 BUB1 GNLY NME1 MGLL LPL PLCG2 XAF1 ISYNA1 AQP4 AGRN GINS2 PIEZO2 MT-CO2 CADPS TNF FAIM2 CAV1 SERPINE1 TPM2 BACE1 KIF11 SLC38A11 LY96 XBP1 PMEPA1 KLRB1 SLC24A2 GIMAP4 PIP4K2A YBX3 KIF5B PRAF2 SLC2A5 SPC25 CRIP1 NCAM1 CHST2 PREX2 THY1 FCER1G TNC DTL ADAMTS4 CCL4 LY86 PTPRG CYBA ALDOC MZB1 FXYD7 USP53 CCND2 BCAN QKI GGH TBC1D12 PSD3 PTPRC SIGLEC8 OPALIN STMN1 DTYMK PLP1 CENPU FBXO5 ID4 IGFBP5 SLC12A2 SYPL1 SEMA3B RHNO1 GAP43 CMKLR1 FAM171A1 KIF17 FOSB GPM6A ITGAV ATCAY NDRG2 HLA-DQB1 GDF15 TCEAL2 RASD1 CD14 SOX9 GSN HEG1 COBLL1 ENG ACE IL1B MT1M TAGLN NECAB1 PLLP TMEM63A ELOVL7 MAG PON2 MAD2L1 NGFR SEC14L5 PHLDB2 MT1E RASSF4 PLXDC2 GIMAP1 GPR34 COL6A2 NCAPH POU2F2 RPS4Y1 TREM2 ETS2 CDCA3 SERPINH1 PLAAT4 PACS2 FGFR1 NR4A2 MGP MCM10 TUBB2B GPD1 CDH19 RUVBL2 RFX4 DNMT1 ATF5 HES6 BTG3 NOTCH4 FILIP1L H1-3 AIF1 C10orf90 PPP1R15A NFKBID UGT8 TIMP3 GLDN NFIB TRIM2 KDR SLC16A3 FABP5 LPAR6 SLC44A1 PHGDH CA5A IFI6 PHLDA3 IER3 BID CENPM PTH1R PEA15 GLUL KCTD12 GAS6 CCNB1 TTK MYLK TM4SF18 RGS5 SLA MT-ND2 MGST1 FOLR2 DEK COL4A2 BIRC5 NDRG1 SOX2 RAN OCIAD2 MBP ITM2C PPFIBP1 SLC7A5 ARHGDIB DRC11 AKR1C3 PECAM1 TACC3 AGT GSTM3 PFN2 NSD2 ERG PRDX2 ARL4C ITIH5 KLK6 PCDH9 TTYH1 C1QC COL6A1 HNRNPD NUSAP1 TK1 SPDL1 ZWINT TTN TTLL7 CX3CR1 FKBP10 PLXNA2 HSPA6 PLAUR MS4A4A S100A4 ZNF331 RETREG1 RPL39L CD24 ANGPTL4 MSX1 RGS1 TMEM151A COL4A1 DEPDC1B TJP1 CEBPB FBXO32 DOCK9 MDFI CENPK TNS1 RRM2 COL3A1 CD34 CDKN2C TPM1 SACK1D SNORC EBI3 SLC6A9 CAMK2N1 TREM1 ESCO2 LSP1 ATAD5 CFLAR FKBP11 SELENOM TSC22D4 ARHGAP18 NCOR2 SMC4 STAG3 GIMAP7 ECSCR CD44 RAB31 CCDC18 TCOF1 MT-ND4 RGN NOVA1 PSAP MVB12B CYBB NHERF2 UCHL1 RUNDC3B ROBO4 P2RY12 PLPP2 SAT1 CHADL SLC25A25 FEN1 GJA4 PDE5A CBR3 PGM2L1 BEX3 EPS8 ODC1 CERCAM C21orf58 PTPRZ1 GPRC5B TNR BCL2A1 PLAAT1 CYFIP1 PMAIP1 GBP2 CST3 MCM5 SMC2 KNSTRN LCP1 IL32 TLR4 ITGA6 RHOC IL7R MT-CO1 CD163 FAM124A TBC1D4 NKAIN2 SGO2 MYL9 KLF2 HSPB1 SLC52A3 ACVRL1 HMOX1 CD83 DLL4 HOPX DDIT3 SELPLG CTHRC1 EDIL3 DEPDC1 NPC2 SRPX COXFA4L3 COL1A2 CDC6 PLTP RAB40B PRIM1 NASP POC1A MS4A6A PLP2 GRHPR SVIP KIF20B NUDT1 TPD52L1 CCDC34 LIPA CKAP2L EPB41L1
Column: pwac006_suppl_supplementary_table_s5.xlsx-Sheet1-gene
Caption: with ECs and mural cells in the same cluster (Fig. S7B, S7D, and S7F; **Table S5**)  Click here for additional data file

Genes (1568): NID1 PTN IGFBP2 ECT2 OLIG2 SMYD2 CTSW SPRY2 RUNDC3B BST2 TK1 HCLS1 TUBB4B HECW2 DEPDC1 THY1 FKBP10 MKI67 ARSJ TMIE PLPPR1 IER2 KIAA0040 ABCC9 GMFG CDO1 TPM1 SLC6A6 ITGA10 TAGLN3 GJA4 PYCARD NKX6-2 PTGER4 SMIM3 GJA1 GBP4 PTGS2 GAS1 RRAS HSP90B1 CA12 VOPP1 IL18 PALLD KCNE4 SMOC1 HMOX1 SPON2 BMP2K TUBB6 DCX ST6GALNAC3 KLK6 C1QA SLC38A11 SPC25 HAPLN1 UBE2T MATN2 CCR1 BTNL9 ARHGDIB REL TIPARP PRIM1 TMEM178A EGR3 ADAMTS9 MOBP DEPP1 MGAT4A DACH1 TMEM144 COL4A2 IFIH1 CCT6A NIPSNAP2 PCDH17 TNFAIP3 IRF8 HERC5 KNL1 ARHGAP29 ASRGL1 GBP2 FILIP1 C1orf54 MIS18BP1 DEPDC1B IFIT3 TLR2 CDK18 FAM177B COL25A1 TMT1A RAMP2 IBSP ENG COL18A1 PTPRD GADD45B LYZ BRCA2 CNTNAP2 DRAXIN CD86 WARS1 CD14 SPOCK3 HSPG2 IL32 MEDAG MYL9 TUBA1C RB1 METRNL FEN1 FLI1 BIRC3 MTSS1 CCN1 CSF3R EDNRA ADORA3 CENPH LAMC3 ATAD5 SOX6 KIF23 ASS1 ANXA3 GIMAP4 FBXO32 FCGBP RNF149 ETS1 PSPH CKB S100A6 SLC7A2 TXNIP LRATD1 MX2 CTSS RNF19A CYBA THSD7A CXCL12 NT5E ANLN C2orf80 PSME2 OCIAD2 CD248 SMC4 FCGR3A IQGAP2 XRCC2 PLP2 NOTCH3 LGALS9 NRP2 KCTD12 MAP1B CYSLTR2 ETV7 RBP7 ELAVL4 NXPH1 CD3D PLAUR GRID2 ABI3 USP18 MAP4K4 SORBS2 GCHFR ABCC3 PSMB9 IDO1 DNAJB4 MSMO1 NRXN1 ALCAM C1S MATK HBA2 APBB1IP SESN3 BASP1 IFI44 ADGRE5 FADS2 EPHB1 AIF1L GALNT15 SNTG1 TM4SF18 RSAD2 ACTA2 FADS1 TACC3 MAP3K7CL AMD1 SOCS2 RAB42 FLRT3 ASPN NIBAN1 SLC2A5 RGS3 SLC22A23 HILPDA MYO10 APOC2 ASNS HBA1 MS4A4A HRH2 PLPP4 TRIM38 CLSPN TMIGD3 EPCIP FAM114A1 IRS2 NTRK2 PLAU KCNIP4 CCL4 PML KIF11 HMGA1 GPR37L1 MCM4 C6orf141 NQO1 FLT1 AHNAK2 ECSCR TMEM100 HRH1 CD2 VSIG4 SERPINI1 SERPINA3 TGM2 SEMA3C SLAIN1 TTYH1 CLEC14A BTG2 ELMOD1 FCGR2A SELENOM SVIP FERMT3 CDH19 SDF2L1 ID3 HSPA6 CDC20 ARC NEUROD1 PRSS23 TNFSF13B RNASE2 PLCG2 PEX5L STMN2 H2AC20 LST1 ANKRD37 C1QC ITGA8 CCL8 CALU NFKBID PLP1 CHAF1A PDK4 FAM43A PHLDA1 LPCAT2 RNASE1 ERG FAM107B PLAAT1 LHFPL6 CAPG TAP2 CENPM BAG3 AQP4 CRISPLD1 LAP3 ADM HERC6 PDGFRB PLTP DBF4 MT1F ALOX5AP GZMH TUBB2A CCDC34 NOTCH4 LGALS3BP TNFAIP6 LMTK1 HIGD1B CDKN1A CA2 RTN1 APOL6 CXCL9 FYB1 H2AX CDC6 FGFBP3 PTP4A3 GPX3 CD24 HLA-DRA HHIP DCLK1 TMEFF2 USP1 ZDHHC9 OMG COL23A1 RPGR FAM111B BEX1 CYBB TGFA PPP1R3C KYNU CYYR1 CDK1 ENPP6 NEXN KANK3 GMNN CAVIN3 SERPINA1 CD3G PRF1 GPRC5C CPD TMEM204 CADPS RIGI CCN2 CEP55 UBE2S CP ATP10A GAPDH HAPLN2 THG1L CCND1 FAM162B COL6A3 HLF APOLD1 SEMA5A CARNS1 FXYD5 SCG5 LRRC36 MYLK PLPP3 NPAS3 NCF2 IFITM2 DNAJB1 RAB27B NPNT SPOCK2 AFAP1L2 GINS2 AGT SH3BGR MBP STAT1 SNX10 JPT1 PKIB ENC1 PHF19 AREG GJC2 LUZP2 MFGE8 CKAP2 LYN OLR1 SERPING1 LPAR1 NCAN ABCB1 ITK ANGPTL4 IFI35 CA10 CSTA GRIA2 XCL1 ACTN1 TYMS GUCY1A2 OLFML2A APOL2 LIF SERPINB1 PDGFA COX7A1 CHI3L1 S100A8 NRP1 MAT2A TMEM235 ARHGAP11A COL6A2 CD63 CCL20 NFKBIZ SHC1 PLEKHH1 CCDC80 MXRA7 HAP1 DDIT4L APOL1 PTGDS ENPEP CDCP1 CXCL8 FOLR2 PPP1R9A FAT3 COTL1 LZTS1 RPL22L1 SAMSN1 PROX1 IFI30 BCAS1 GBP3 PLA2G2A TNFAIP2 TIPE1 HLA-DRB5 CENPA EDNRB TRIM25 ANXA1 PHLDA2 TPD52L1 NEDD9 PLA2G7 TPPP ARL4C HSPA1A NET1 AHCYL1 CCNE2 NKG7 DIRAS3 SSPN CLDN5 BHLHE41 THBS1 CSRP1 NAMPT STAB1 FZD4 TMEM151A NDP CHI3L2 TM4SF1 LPL COLGALT2 ISG15 PRC1 LAMA4 BEX2 HOPX TYROBP SPC24 SPOCD1 NOSTRIN TGFB2 SLC26A2 KLRD1 ESCO2 ABL2 PDLIM3 CLNK PLPP1 S100A4 ID2 PMP2 CFI RORA CKAP4 CD302 SLC52A3 CLINT1 HAPLN3 IFIT2 HLA-C TCIM DIPK2B GAP43 DTNA IL10 CADM3 CTHRC1 AQP1 RND3 FBN1 TUBB2B GPR85 CD83 KAZN CENPU FILIP1L DAAM1 TUBA1B UAP1 CDCA4 SLC43A2 TSC22D3 PALMD FGL1 KCNJ8 ITM2C SYT1 MARCO CX3CL1 PBK FOXS1 HP LCP2 SELENOP MCM7 TGFBI FN1 CAV1 SAA1 CYP19A1 HTRA1 GRB10 TREM1 CACNA2D4 FCER1G OTOA SLFN13 PARP14 IFITM1 CST7 EFNB2 LRRC17 BCAN EPHA4 FAM111A SUSD2 CRB2 CDCA3 TTYH2 CDKN3 RCSD1 SAA2 TRIO LGR5 UHRF1 CAV2 PDLIM1 PLAC9 FAM107A H1-4 EGFL7 COL1A2 FDFT1 LGMN THBD PMEPA1 ITGA5 PLIN2 KLRB1 PCSK6 STMN1 H1-5 STMN4 XCL2 TMEM70 RAC2 CD52 PLAAT4 TRIB3 DPEP1 TP53I11 PPIC ELAPOR2 PODXL GTSE1 EFHD1 FJX1 INHBA IL13RA2 CPVL ATP1A2 RASGEF1B LRP2 HELLS CADM2 LIX1 MELK CST3 ADGRE2 ARL6IP1 DPP4 OAS2 HAMP MFAP4 RNASE6 TPX2 COL5A3 CRIP1 KIFC1 NR2F2 HEY1 TAGLN RRM2 MDK GEM ZWINT BUB1B SOD2 CHST8 PADI2 NDC80 H1-3 CHN1 FABP4 LCP1 TMEM125 FHL5 RGS2 SCIN CD37 FABP7 FGFBP2 FAS RAB3IP HMGN2 TIE1 EVI2A MT1M LAT2 NPL MXD3 ADAP2 MSMP SNORC CSF1R DKK3 FKBP9 KLF2 ISG20 ID4 C1R ENPP4 DOK2 GPIHBP1 MYO1B DDIT4 HLA-DQA1 CSTB TSPAN15 HMGB3 CXCL2 SOX10 MND1 PLK2 MRPS17 STC2 TASL SOX4 F3 ERO1A TNFRSF1B HLA-E HPGDS CD3E EFEMP1 PSMB10 NUSAP1 HMGB2 CEMIP IL17RA APOE CACNA1A TNIP1 IRAG1 NCAPG MYO1D SRPX KIF20B MARCKSL1 FTL SLC35F1 ERMN G0S2 MGLL CRYAB BIRC5 PIEZO2 RARRES2 ASCL1 ATP1B2 CHRNA1 HLA-A APOD FGFR2 CFH MMP9 FSTL1 ERAP2 SLA MCM3 CENPF DDR2 SLC39A14 SLC2A1 MYCT1 CCL3 F2R MCAM RNF175 NODAL KIF1A SHCBP1 LY96 CCDC102B MKNK2 CD34 CDC42EP4 DLGAP5 IRF1 EZH2 CKS2 GIMAP7 RAMP1 UNC5B COL3A1 INSIG1 RNASET2 HOXA4 HLA-DRB1 PRDM1 NOX4 VCAM1 CAVIN2 TMEM158 SLC6A1 MYH9 NKX2-2 DNER GPR183 TSPAN13 BRCA1 ADAM12 CD68 SYK CENPW CMPK2 ITM2A OAS3 FOLH1 ASPH COX4I2 DNAJC9 MT1G SPINT2 SRCIN1 GPR65 IFI6 SLC4A4 PLEK MLKL CCL26 GCH1 NLRP3 C7 LOX USH1C DEK CSF2RA ITGB2 GFAP MSR1 CARD16 PHGDH NMB IGF2BP2 KNSTRN TSC22D1 SDC4 CENPK PPFIA2 PEG10 S100A16 AKR1C3 CA3 NUCB2 MYBPC1 PSME1 DNAJB9 NUF2 ACTG2 AURKA KIF14 CNTN2 IGFBP7 COL5A2 IRF7 MCM10 RASL12 CENPN TUBA1A TCEAL2 ZNF395 NRGN HCK NMI CEBPB NSG1 ATP2B1 S100A9 SRPX2 HLA-F CLEC5A CDCA2 ANGPT2 RFX4 SNX22 PCNA S100A10 ANG VCAN GJB2 GJB1 CTSZ HMMR LYVE1 MAL GOLM1 ALDH2 GZMB RGS1 SLC24A2 ELAVL3 EBF1 CDH11 FXYD7 CD47 CDKN1C LMCD1 SLCO2A1 XAF1 ORC6 FAM181A PARPBP TAGAP PPP1R14A SH3GL3 TREM2 CDK6 DCN SPOCK1 EGFR MYC CDCA8 KCND2 PLAT CXADR COL6A1 SLC38A5 INMT TPM4 CCND2 MAG MTUS1 UACA KCNN3 CD53 TYMP MOXD1 PLCL1 ENPP2 RIPOR2 SERPINF1 SRGN SRARP CCL5 UBE2C CCDC3 VXN GLUL ITGA3 DIO2 BACE2 CDCA5 ITGB1 ATCAY ANKH ARHGAP18 SCD SLC16A10 VGF SLPI AIF1 CA4 SPARCL1 PPP1R15A GADD45G CD84 NR4A3 HMGCS1 CLEC2B IGF1 ADIRF DAB2 SERPINE2 NPTX1 PLLP FPR1 SIGLEC10 NUB1 OAS1 SEC14L5 CKS1B EDN1 RHBDF2 EDIL3 VWF CCL4L2 SAT1 WWC1 BCL2A1 JAG1 MYRF SLC7A1 TBXAS1 LUM TACC1 CYP1B1 CXCL1 PXDN JCAD GGT5 GAS2L3 OTUD1 CPM CDH5 RASGRF2 MMP7 PRCD ST18 GGH IGSF6 HLA-DMA ITGA4 PLEKHA5 CNN1 CAMK1 NHERF2 ANKS1B SLC2A3 HAVCR2 CTSH MAOB NEK2 CDC42EP3 FKBP11 ADAM8 TMPO C3 FRMD4B LMOD1 KIF15 ESM1 APOL3 SLC7A5 C1QB SCG3 RASGRP3 CHCHD2 PLXDC2 CXCL11 TSPYL2 ADARB2 SLC38A1 LY86 PSMB8 EMP1 TENT5A CXCL5 HSPA12A SEC61G GLRX MAN1C1 SHFL GADD45A GFPT2 UCP2 EPSTI1 PDGFRA ATP6V0E2 VAMP8 OASL MX1 CYTIP ZFP36L1 HLA-DQB1 HBEGF LMNB1 UGCG CMTM5 LSAMP GPR34 SQSTM1 LDLR GNLY A2M KCNMB1 PPBP LYPD1 PCLAF CH25H TMEM106C NRN1 ARPC1B STXBP6 GPSM3 PERP TNFSF10 CCNB1 LAIR1 DHCR24 NR2F1 NCF1 TES APLNR IL1RN ITGA1 SSTR2 NPC2 IL1R1 PLAC8 SP110 APOC1 CD274 CTSL NHERF1 RDX INSR FGL2 SERPINH1 TMT1B FABP5 SUMF2 RERGL BIN1 SECTM1 TM6SF1 PHACTR3 ADGRL4 KCNJ6 ESAM NUPR1 OTULINL ANP32E CADM1 REG1A RFC3 ARL4A FBXO5 EPB41L3 DDIAS FGFR1 OSMR PCDH7 CITED1 CKAP2L CTSC LSP1 H2AZ1 SGO1 GAL ELOVL2 GPRC5A TROAP B2M ABCA1 MAD2L1 SACK1D LANCL1 RGS10 HK2 SOCS3 DUSP1 PREX1 RGS5 ATP8A1 CSRP2 CD4 CNTNAP4 CDC45 PDPN LAPTM5 IL2RA HBB HLA-DMB PTX3 MT3 TNC ABCG2 ZNFX1 BGN AGRN MEF2C DSEL ICAM2 DOCK9 SHC4 ISLR HSD17B7 CLU NFKBIA FCGR2B SCRG1 STC1 KIF2C IER5 IL6 CCNB2 PRSS35 MEOX2 S100A1 CLDN11 RGCC ADAM28 DHFR PECAM1 PRR11 LRRC32 SLC11A1 PHKG1 ID1 MMP16 IGFBP6 TRIM22 RTKN2 PIM1 IFITM3 PDLIM4 NR4A2 TMEM119 MERTK LRRC2 CCL2 LDB3 GDF15 MAFB TMEM176B RCAN1 SEZ6L2 PILRA HTR1F LIMCH1 SLCO1A2 CLDN10 EREG GNG11 SOX11 DUSP6 IFI27 NCOA7 DSE PLK1 HLA-DPB1 SCN1A CYTH4 HCST EVI2B ERBB3 SLFN5 MET GLDN VMO1 S100A12 SOCS1 SNCA PI3 ADAMTS1 SPARC IFI44L LBH KIF18A CCNA2 ST6GAL1 ABCA2 MGAT1 CA9 IL18BP GUCY1B1 RACGAP1 CXCL16 SYNM SAMHD1 MT1E TMEM176A CXCL14 HSPA2 CNDP1 MT1H HAS2 NPTX2 PSMC3IP RAPGEF5 RASGRP2 RNF144B CAMK2N1 SPP1 AMER2 APLN PTGR1 CIP2A SMAGP MXRA5 ITIH5 COL11A1 C1orf162 PMAIP1 SYNJ2 SLN SEMA6D H1-2 ICAM1 HSPA5 FAM13C OAF IL33 AURKB CORO2B MPZL2 DDIT3 DTL PGF CD48 IGFBP1 GZMA CD82 FRMD4A ATP1B1 CCL3L1 GPR4 CNR1 MMRN1 ANKRD18A SYNPO MOG ATF5 P2RY13 OLIG1 SCN7A BCL2L1 OPALIN TCF19 FBLN5 RASD1 RBCK1 VEGFA NNMT CD69 CALD1 PCDH18 ATF3 TNFRSF12A ADAMTS4 SORL1 ACAT2 CNP GLIPR1 SCG2 APLP1 SUSD3 SLC16A12 CXCL3 DOCK8 LHFPL2 AKAP7 OLFML3 AKR1B1 MGP TF NUAK1 QPCT DIAPH3 SAMD9 GBE1 CYTL1 NCAPH FABP3 RAMP3 CYSTM1 FLT4 LTB FANCI CENPE FTH1 ADM5 CSF1 S100B CFD MAPK4 CPE ASPM ROBO4 TMEM132B CLEC4E TTK GPR37 PPFIBP1 GBP1 SGK1 APOL4 PRR18 PTTG1 TNR RGS17 KPNA2 SLC5A3 ZNF331 CXCR4 PRKG1 SLC25A19 TIMP1 SYTL3 SLC39A8 RGS18 TMEM97 VAMP5 UCHL1 GNAS NR4A1 BATF FBP1 CDKN2A SERPINE1 HLA-DPA1 LPAR6 TOP2A TNFRSF4 F13A1 CDC25C CXCL10 HLA-B GAPT ADGRF5 TIMP4 MS4A7 LY6E GSTT2B MS4A6A MT1X HEYL HJURP UPP1 SNAPC1 EZR MRC1 SLCO2B1 HELZ2 CAVIN1 RNF213 MAP3K8 CALM1 PTGES CTSB MNDA ETS2 TNFRSF11B MT1A C5AR1 CD300A CD74 HSPH1 P4HA2 EGLN3 BCL6B LTBP1 COL4A1 BATF2 TRPM3 IGFBP5 LONRF2 NKAIN4 ELN HERPUD1 SPRY1 AEBP1 SVIL LGALS3 MFSD2A FCGR1A NOS2 TUBB4A LMO3 RAD51AP1 LRRC55 KDR PRELP TPPP3 ENTPD1 TNFAIP8 CALCRL IGFBP3 ERRFI1 EXTL3 SFRP4 ELOVL7 COXFA4L3 NLRP1 H4C3 TBX3 FLNC PTPRB PFN2 BHLHE40 EMB RRM1 ALG9 GBP5 TAP1 IL1B PRR16 C3AR1 NNAT MGST1 CRIM1 ZFAND2A CLEC7A RBP1 C11orf96 HHATL SKA3 EMCN GPNMB SLC7A11 VSIR PTPRC ASF1B SLC16A3 DUSP4 GRIA4 S1PR3 GUCY1A1 SEMA4D TUSC3 EPAS1 ZFP36L2 SAMD9L CORO1A C1QL1 AFAP1L1 CYB5A IFIT1 NID2 RNF152 FLNA CUBN EMP2 SPINK8 OSM PSAT1 MAP7 S100A3 AOPEP SGO2 PLOD2 TIMP3 NDRG1 PIMREG ADAMTS18 TMSB10 IGF2BP3 POU2F2 PHACTR1 NINJ1 KCTD14 H1-1 TPM2 BUB1 CD163 COXFA4L2 PLXDC1 FBLN1 POSTN PIP4K2A ACVRL1 PAPSS2 SNAI2 CSAG1 MYH11 LCK KLHDC8A UGT8 PDLIM7 CAPS MMP19 RGS16 NRXN3 UBLCP1 TMEM88 DENND3 SPTSSA GPC1 AKAP12 HES1 SDC2 LSM11 LTF SMC2 TMSB15A FRZB IL1R2 CCDC18 CD93 EGR2 LIPG RDH10 NTRK3 PRX MT2A IER3 SERPINB9 ATAD2 OLFM1 NECAB1 COL1A1 PCOLCE KIF4A IL7R BATF3 DCBLD2 SLC1A2 NOL3 FOXM1 CX3CR1 NTM KCNJ10 LILRB4
Column: pwac006_suppl_supplementary_table_s4.xlsx-Sheet1-gene
Caption: ECs and mural cells in close-related but distinct clusters (Fig. S7A, S7C, and S7E; **Table S4**)  Click here for additional data file

Paper: PMC10019576
